Paper: PMC10243072
Gene lists read by software from the paper's tables and supplementary files (Rummagene). Names were converted to human gene symbols, whatever the organism studied; row order is not kept.

Column: 13062_2023_385_MOESM3_ESM.xlsx-Table_S1-Table_S1_ANKRDs_selected_in_this_study
Caption: which was confirmed by the LASSO regression algorithm analysis (Fig. 1C, D, and Table **S3**)  Supplementary Material 3
Genes (72): ANKEF1, ANKLE1, ANKRD1, ANKRD10, ANKRD11, ANKRD12, ANKRD13A, ANKRD13B, ANKRD13C, ANKRD13D, ANKRD16, ANKRD17, ANKRD18A, ANKRD18B, ANKRD2, ANKRD20A1, ANKRD22, ANKRD23, ANKRD24, ANKRD26, ANKRD27, ANKRD28, ANKRD29, ANKRD30A, ANKRD30B, ANKRD30BL, ANKRD31, ANKRD33, ANKRD33B, ANKRD34A, ANKRD34B, ANKRD34C, ANKRD35, ANKRD36, ANKRD36B, ANKRD36C, ANKRD37, ANKRD39, ANKRD40, ANKRD40CL, ANKRD42, ANKRD44, ANKRD45, ANKRD46, ANKRD49, ANKRD50, ANKRD53, ANKRD54, ANKRD55, ANKRD6, ANKRD60, ANKRD61, ANKRD62, ANKRD63, ANKRD65, ANKRD66, ANKRD7, ANKRD9, ANKS6, DZANK1, GPANK1, KANK1, KANK2, KANK3, KANK4, PPP1R16B, RIPK4, SLF1, SOWAHA, SOWAHB, SOWAHC, SOWAHD

Column: 13062_2023_385_MOESM3_ESM.xlsx-Table_S2-Unnamed_1
Caption: which was confirmed by the LASSO regression algorithm analysis (Fig. 1C, D, and Table **S3**)  Supplementary Material 3
Genes (51): ANKEF1, ANKLE1, ANKRD10, ANKRD11, ANKRD12, ANKRD13A, ANKRD13C, ANKRD13D, ANKRD16, ANKRD17, ANKRD20A1, ANKRD23, ANKRD24, ANKRD26, ANKRD27, ANKRD28, ANKRD30A, ANKRD31, ANKRD33B, ANKRD35, ANKRD36, ANKRD36B, ANKRD37, ANKRD39, ANKRD40, ANKRD42, ANKRD45, ANKRD46, ANKRD49, ANKRD50, ANKRD53, ANKRD54, ANKRD55, ANKRD6, ANKRD60, ANKRD65, ANKRD9, ANKS6, DZANK1, GPANK1, KANK1, KANK2, KANK3, KANK4, PPP1R16B, RIPK4, SLF1, SOWAHA, SOWAHB, SOWAHC, SOWAHD

Column: 13062_2023_385_MOESM3_ESM.xlsx-Table_S2-Unnamed_2
Caption: which was confirmed by the LASSO regression algorithm analysis (Fig. 1C, D, and Table **S3**)  Supplementary Material 3
Genes (21): ANKRD1, ANKRD13B, ANKRD18A, ANKRD18B, ANKRD2, ANKRD22, ANKRD29, ANKRD30B, ANKRD30BL, ANKRD33, ANKRD34A, ANKRD34B, ANKRD34C, ANKRD36C, ANKRD40CL, ANKRD44, ANKRD61, ANKRD62, ANKRD63, ANKRD66, ANKRD7

Column: 13062_2023_385_MOESM3_ESM.xlsx-Table_S3-Table_S3_Univariate_analysis_of_21_ANKRDs_in_NSCLC
Caption: which was confirmed by the LASSO regression algorithm analysis (Fig. 1C, D, and Table **S3**)  Supplementary Material 3
Genes (20): ANKRD13B, ANKRD18A, ANKRD18B, ANKRD2, ANKRD22, ANKRD29, ANKRD30B, ANKRD30BL, ANKRD33, ANKRD34A, ANKRD34B, ANKRD34C, ANKRD36C, ANKRD40CL, ANKRD44, ANKRD61, ANKRD62, ANKRD63, ANKRD66, ANKRD7

Column: 13062_2023_385_MOESM3_ESM.xlsx-Table_S4-Table_S4_The_coefficients_of_five_risk_factors_by_multivariate_analysis_in_NSCLC
Caption: which was confirmed by the LASSO regression algorithm analysis (Fig. 1C, D, and Table **S3**)  Supplementary Material 3
Genes (5): ANKRD29, ANKRD34B, ANKRD40CL, ANKRD44, ANKRD66
